Paper: PMC11705362
Gene lists read by software from the paper's tables and supplementary files (Rummagene). Names were converted to human gene symbols, whatever the organism studied; row order is not kept.

Column: sj-pdf-1-ict-10.1177_15347354241308220.pdf-0-Unnamed_0; sj-pdf-1-ict-10.1177_15347354241308220.pdf-1-Unnamed_0; sj-pdf-1-ict-10.1177_15347354241308220.pdf-2-Unnamed_0
Genes (23): FOXP3, JAK3, EGR3, BTLA, SELL, IFNG, STAT3, JUN, STAT6, PDCD1, PTGS2, GATA3, LEP, EOMES, HDAC9, CD40LG, NOTCH1, IL1A, PTGER2, CTLA4, IRF4, LTA, MEF2A

Column: sj-pdf-1-ict-10.1177_15347354241308220.pdf-0-Unnamed_2
Genes (22): FOXP3, CCR6, RORA, PTGDR2, STAT1, EOMES, CCL7, HOXA10, MYB, TOX, IRF8, UTS2, IRF1, POU2F2, IGSF6, GATA3, STAT6, IRF4, STAT4, GATA4, KIF2C, SOCS1

Column: sj-pdf-1-ict-10.1177_15347354241308220.pdf-0-Unnamed_7
Genes (23): CD40, CD5, LAG3, FOXP3, CD40LG, CX3CL1, IL11, BLM, IRF4, BLNK, CD2, IL10, DPP4, IL2, CCR3, CXCR4, CD1D, IL12A, MAP3K7, CD47, AICDA, TLR6, IL12RB2

Column: sj-pdf-1-ict-10.1177_15347354241308220.pdf-1-Unnamed_2
Genes (27): PKD2, POU2F2, STAT1, RORC, GATA4, HOXA10, FOXP3, CCL7, IRF1, EOMES, RORA, SOCS1, IRF4, STAT6, TLR4, SOCS5, MYB, KIF2C, STAT4, CCR6, TOX, GATA3, FASLG, IGSF6, IRF8, PTGDR2, UTS2

Column: sj-pdf-1-ict-10.1177_15347354241308220.pdf-1-Unnamed_7; sj-pdf-1-ict-10.1177_15347354241308220.pdf-2-Unnamed_7
Genes (25): CXCR4, IL2, LAG3, IRF4, CCR3, RAG1, CD1D, CD40, CD2, IL11, IL12A, CX3CL1, BLNK, IL12RB2, CD40LG, CD4, AICDA, BLM, DPP4, CD5, IL10, MAP3K7, CD47, FOXP3, TLR6

Column: sj-pdf-1-ict-10.1177_15347354241308220.pdf-2-Unnamed_2
Genes (24): IGSF6, EOMES, UTS2, MYB, GATA4, HOXA10, STAT1, TOX, POU2F2, STAT4, SOCS1, IRF1, GATA3, CCL7, KIF2C, CCR6, STAT6, PTGDR2, IRF8, IRF4, PKD2, FASLG, FOXP3, RORA
